Source: Rummagene, which extracts columns of genes from supplementary tables. Genes are given as human symbols even where the study used another organism, and not in the table's order.

Genes (32): KRT14, KIF2C, ERBB4, PGR, CDH3, PDCD1, MDM2, EXO1, MIA, CD86, MAPT, CCNE1, NDC80, CXCL8, CD68, PTTG1, FOXC1, NAT1, CD8A, CDC6, MKI67, CDC20, KRT5, CD19, CD4, BLVRA, EGFR, CEP55, CD84, CD3G, CD274, BCL2
Column: mmc1.docx-0-Gene_ID

Genes (75): THSD4, CD274, STARD3, CD86, AR, GRB7, CXXC5, MMP11, XBP1, GSDMB, ACTR3B, DNAJC12, SPDEF, ERBB3, BCL2, FA2H, IL34, BRCA1, SIAH2, ACTG2, POU2AF1, NAT1, AFF3, CD3D, AGR2, PGR, IFT38, ERBB4, BOC, TSPAN13, IL23A, PSMD3, NEK2, ORMDL3, ABCC11, FOXC1, TMEM45B, ZNF552, DGKD, NDRG2, ID4, NTN3, FGFR2, S100A9, TNFRSF17, NDC80, EAF2, KLRD1, MRAS, KLRB1, ESR1, MDM2, ERBB2, GPR160, TCAP, CX3CL1, FGFR4, PNMT, FOXA1, CNTNAP2, MID1, BAG1, F12, BRCA2, AGR3, DNALI1, MAPT, EXO1, MAB21L4, CREB3L4, IRF4, CXCL9, FGFR1, CD19, MLPH
Column: mmc1.docx-2-Gene_ID

Genes (9): CD79A, CD40, CD68, CD7, CD3G, CD274, CD4, CD3D, CD27
Column: mmc1.docx-5-CD2

Genes (9): CD86, GNLY, CXCR6, CXCL8, EOMES, CXCL13, GZMA, CTLA4, CD8A
Column: mmc1.docx-5-CD84

Genes (7): IL18R1, IGL, IL23A, JCHAIN, IL2RG, HLA-C, IL34
Column: mmc1.docx-5-GZMB

Genes (8): IRF8, ITK, PDCD1, KLRD1, KLRB1, IRF4, NTN3, LAX1
Column: mmc1.docx-5-IRF1

Genes (6): SH2D1A, STAT1, TNFRSF17, SLAMF1, STAT4, POU2AF1
Column: mmc1.docx-5-PIM2

Paper: PMC12514499
